Gene lists read by software from the paper's tables and supplementary files (Rummagene). Names were converted to human gene symbols, whatever the organism studied; row order is not kept.

Genes (17): CCL7 FGF21 FGF5 GDNF IL10RA IL13 IL17C IL2 IL20 IL24 IL2RB IL33 IL4 IL5 NRTN SLAMF1 TSLP
Column: 12969_2024_972_MOESM2_ESM.docx-0-Salivary_biomarkers_n_19

Genes (64): ADA ARTN AXIN1 CASP8 CCL11 CCL19 CCL2 CCL20 CCL23 CCL25 CCL28 CCL3 CCL4 CD244 CD274 CD40 CD5 CD6 CD8A CDCP1 CSF1 CST5 CX3CL1 CXCL1 CXCL10 CXCL11 CXCL5 CXCL6 CXCL8 CXCL9 DNER FGF19 FGF23 FGF5 HGF IL10 IL10RB IL12B IL15RA IL17A IL18 IL18R1 IL20RA IL6 IL7 KITLG LIF LIFR LTA MMP1 MMP10 OSM S100A12 SIRT2 STAMBP SULT1A1 TNF TNFRSF11B TNFRSF9 TNFSF10 TNFSF11 TNFSF12 TNFSF14 VEGFA
Column: 12969_2024_972_MOESM3_ESM.docx-0-; 12969_2024_972_MOESM4_ESM.docx-0-Supplemental_Table_S4_Serum_and_salivary_inflammation-related_biomarkers_in_active_versus_inactive_JIA; 12969_2024_972_MOESM4_ESM.docx-0-

Paper: PMC10924355
